Paper: PMC8061040
Gene lists read by software from the paper's tables and supplementary files (Rummagene). Names were converted to human gene symbols, whatever the organism studied; row order is not kept.

Column: 12967_2021_Article_2836.nxml--Gene
Caption: manufacturer’s protocol. Reverse transcription (RT) was performed using 2 µg of total RNA and **1**  Primer sequences used for quantitative RT-PCRCat KTRAPCTRRunx2OCNCol IOSXBSPOPNOPGRANKLGAPDH
Genes (8): BGLAP CALCR GAPDH IBSP SPP1 TNFRSF11B TNFSF11 TRAP
